Gene lists read by software from the paper's tables and supplementary files (Rummagene). Names were converted to human gene symbols, whatever the organism studied; row order is not kept.

Genes (31): ATOH8, CADM4, CCN1, CCN2, CCNG2, CDKN1A, DENND4A, DTX4, DUSP9, EGFL8, ERBB2, FGF11, FGF2, ITGA5, JUN, KITLG, MYCT1, NFATC1, NR4A1, PIK3C2B, PRKCB, PTK2B, RRAS, SMAD3, STAT5B, SYT12, TGFB1, TGFBR1, TGM2, TSC1, ZNF488
Column: 41421_2017_5_MOESM1_ESM.docx-2-Gene_Symbol
Caption: To elucidate the biological function of MT**1**  MT1DP SUPPLEMENTAL MATERIAL R2

Paper: PMC5824791
